Gene lists read by software from the paper's tables and supplementary files (Rummagene). Names were converted to human gene symbols, whatever the organism studied; row order is not kept.

Genes (11): TMEM106B, SCARB1, PIK3C3, RAB7A, TPCN2, MAP3K14, ACE2, HMGB1, AXL, SCAP, BSG
Column: 11262_2021_Article_1869.nxml--Host_factor
Caption: With the current identification of host proteins associated with SARS-CoV-**2**  Summary of host antiviral factors of SARS-CoV-2HD5PSGL-1Sialic acidsCH25HLY6EZAPLARP1

Genes (6): HDAC5, SELPLG, ZC3HAV1, CH25H, LY6E, LARP1
Column: 11262_2021_Article_1869.nxml--Host_antiviral_factor
Caption: With the current identification of host proteins associated with SARS-CoV-**2**  Summary of host antiviral factors of SARS-CoV-2HD5PSGL-1Sialic acidsCH25HLY6EZAPLARP1

Paper: PMC8435179
